Paper: PMC9357938
Source: Rummagene, which extracts columns of genes from supplementary tables. Genes are given as human symbols even where the study used another organism, and not in the table's order.

Column: fendo-13-918605.nxml--Gene_symbol; Table_1.xlsx-Sheet1-基因
Caption: hub genes, namely: CASP1, NLRP3, CASP4, PYCARD, TLR4, CASP3, GBP2, and GBP1 (Figure 6B, **Table 4**)  PPI network of the top 8 hub genesCASP1NLRP3CASP4PYCARDTLR4CASP3GBP2GBP1
Genes (8): CASP1, CASP3, CASP4, GBP1, GBP2, NLRP3, PYCARD, TLR4
